Paper: PMC11702568 (part 3 of 5)
Source: Rummagene, which extracts columns of genes from supplementary tables. Genes are given as human symbols even where the study used another organism, and not in the table's order.

Column: media-1.xlsx-S17_PD_DLB_Exc7_DEGs-gene
Genes (1319): AAMP, AASDHPPT, ABCF2, ABHD10, ABHD14A, ABHD16A, ABI1, ABT1, ACLY, ACTB, ACTG1, ACTR1A, ADAM15, ADAP1, ADAR, ADGRB2, ADH5, ADISSP, ADO, ADRM1, AGAP3, AGPAT1, AJM1, AK1, AKAP5, AKIP1, AKIRIN2, AKT1, ALDH9A1, ALG10, ALG2, ALKBH5, AMD1, AMER2, AMOTL2, ANAPC11, ANAPC13, ANAPC2, ANKRD40, ANLN, ANXA5, AP1B1, AP1S1, AP2M1, AP2S1, AP3M2, APBB1, APC2, APLP1, APLP2, ARAF, ARCN1, ARF1, ARF3, ARFIP2, ARHGAP23, ARHGAP5, ARHGDIA, ARL2, ARL2BP, ARL4A, ARL5A, ARL5B, ARL6IP1, ARL6IP5, ARL8A, ARLN, ARPC5, ARPP19, ASB6, ASF1A, ASIC3, ASPNAT, ATG13, ATG9A, ATN1, ATP1B1, ATP5MG, ATP5MK, ATP5PF, ATP6V0C, ATP6V0E2, ATP6V1B2, ATP6V1E1, ATP6V1F, ATP6V1G1, ATP6V1G2, ATRAID, ATXN7L3, ATXN7L3B, AUP1, AVPI1, B3GALT2, B3GALT6, B4GALNT1, B4GALT2, B4GALT3, B4GAT1, BAD, BAG1, BAG4, BAG5, BAIAP2, BAIAP3, BANF1, BAP1, BBLN, BBS10, BCAP31, BCL2L2-PABPN1, BCL6, BCL7B, BECN1, BEX1, BHLHE22, BHLHE41, BICD2, BLCAP, BLOC1S4, BLOC1S5, BLOC1S6, BNIP3, BOK, BOP1, BRD3OS, BRD8, BRI3BP, BRK1, BRMS1L, BSDC1, BSG, BTBD6, BTF3, BTG1, BTG3, BUB3, C11orf68, C12orf42, C12orf57, C14orf132, C18orf32, C1QBP, C1QL3, C1orf115, C1orf122, C1orf226, C2CD4C, C3orf18, C5orf15, C5orf24, C9orf78, CACNB1, CACTIN, CADM3, CALM1, CALM2, CALM3, CAMK1G, CAMK2B, CAMK2N1, CAMKV, CAMLG, CANT1, CANX, CAP1, CAPNS1, CASKIN1, CASP3, CBLL1, CBX3, CBX5, CBX6, CCDC106, CCDC107, CCDC117, CCDC124, CCDC178, CCDC184, CCK, CCM2L, CCN4, CCNI, CCNO, CCNQ, CCNT1, CCSAP, CCT2, CCT6A, CCZ1, CD24, CD2BP2, CD63, CDC34, CDC50A, CDIP1, CDIPT, CDK16, CDK2AP1, CDK2AP2, CDK5, CDK5R1, CEBPB, CELF3, CELSR2, CELSR3, CENPB, CEP170B, CEP41, CEP72, CERS2, CFAP90, CFL1, CFL2, CGGBP1, CHCHD2, CHERP, CHGB, CHMP1A, CHMP4B, CHMP5, CHN1, CHPF, CHPF2, CHRNB2, CHST2, CIC, CIPC, CISD2, CKB, CLCN6, CLCN7, CLPTM1, CLTB, CLUH, CNIH2, CNNM3, CNP, CNPPD1, CNR1, CNST, CNTN2, COA7, COASY, COPRS, COPS8, COPS9, COPZ1, COX4I1, COX6A1, COX6C, COXFA4, CPAMD8, CPTP, CREBL2, CRIP2, CRIPT, CRKL, CROCC, CRYAB, CSK, CSNK1E, CSPG5, CSRNP2, CTBP1, CTBS, CTR9, CTSB, CTSD, CTSF, CTXN1, CUL4B, CWC15, CX3CL1, CXCL12, CXXC4, CXXC5, CXorf38, CYB5D1, CYC1, DAD1, DAZAP2, DBI, DBNDD2, DBR1, DCTN1, DDAH2, DDN, DDX23, DDX3X, DDX3Y, DDX54, DDX6, DEAF1, DEDD, DEDD2, DEGS1, DEK, DEMA1, DENND4B, DERA, DERL2, DGCR2, DGCR6L, DGKG, DHFR, DHPS, DHRS7, DIAPH3, DIRAS1, DISP2, DKK3, DMTN, DNAJA1, DNAJB2, DNAJC12, DNAJC8, DNM1, DNTTIP2, DOCK5, DOHH, DPF1, DPH3, DPM3, DPP7, DPYSL3, DPYSL4, DR1, DRD1, DSEL, DSTYK, DTX3, DUS1L, DUSP14, DUSP19, DUSP26, DUSP3, DUSP8, DVL1, DVL3, DYNLL1, DYNLL2, DYNLRB1, DYNLT3, E2F4, EBAG9, ECH1, EEF1D, EEF1G, EEF2, EFHD2, EFNA3, EFNB3, EFR3A, EGLN2, EGR3, EHD1, EHD3, EHMT2, EI24, EID1, EID2, EIF1, EIF1AX, EIF3I, EIF3M, EIF4A2, EIF4A3, EIF4EBP2, EIF4G1, EIF4G2, EIF5, EIF5A, EIF5A2, ELAVL1, ELK1, ELOB, EMC4, EMD, ENC1, ENO1, ENTPD6, EPM2AIP1, EPN1, EPOP, ERH, EXOC8, EXOSC6, F12, FAABTP, FAAP20, FADS3, FAIM2, FAM107A, FAM117A, FAM171B, FAM199X, FAM217B, FAM53C, FAM89B, FAM8A1, FASN, FBLL1, FBXL16, FBXL3, FBXO30, FBXO44, FEM1B, FGF13, FGFR1OP2, FKBP1A, FKBP1B, FKBP3, FKBP5, FKBP8, FKBP9, FLII, FMO5, FMR1, FN3KRP, FNDC9, FOXG1, FSCN1, FTH1, FTL, FTSJ1, FUNDC1, FURIN, FUZ, FXR2, FXYD6, FYCO1, FYTTD1, FZD1, G3BP2, GABARAP, GABARAPL2, GABRG2, GABRQ, GADD45GIP1, GALNT16, GFER, GHITM, GIGYF1, GIT1, GLRX2, GLRX5, GLUL, GMFB, GMPR2, GNA11, GNAS, GNAZ, GNG10, GNG2, GNG3, GORASP1, GOT2, GPD1, GPM6B, GPNMB, GPR12, GPR137, GPR22, GPR26, GPR39, GPR88, GPRIN1, GPS1, GPS2, GPX4, GRAMD1A, GRB2, GRINA, GRK2, GRM2, GRN, GRPEL1, GSK3A, GSTM3, GSTP1, GTF2A2, GTF2F1, GTF2H2, GTF2H5, GTF3C4, GTF3C6, GUK1, H1-0, H1-10, H2AC25, H2AX, H2AZ1, H2AZ2, H3-3A, H3-3B, HAX1, HDAC11, HEBP2, HECTD3, HENMT1, HEXIM1, HHIP, HIP1R, HIPK1, HIPK3, HLF, HMGN4, HNRNPA0, HNRNPA3, HNRNPAB, HNRNPH2, HNRNPLL, HNRNPUL1, HNRNPUL2, HPCA, HPCAL4, HS6ST1, HSP90AA1, HSP90AB1, HSPA13, HSPA1A, HSPA1B, HTR1F, HTRA1, HYCC1, ID2, IDH3B, IDS, IER5L, IFI6, IFIT2, IGFBP5, IGIP, IKZF5, ILF2, IMP4, IMPA1, INA, INAFM2, INPPL1, IP6K1, IP6K2, IPO7, IRF2BP2, IRF2BPL, IRF3, IRS2, ISLR2, ISOC1, ISOC2, ISY1, ITGAV, ITGB8, ITM2B, JMJD6, JPH4, JTB, JUN, JUND, KBTBD6, KBTBD8, KCNA4, KCNIP2, KCNJ12, KCNK12, KCTD13, KCTD17, KCTD2, KDELR1, KDM5C, KDM6B, KDM7A, KEAP1, KHSRP, KIAA0408, KIAA0513, KIAA1143, KIAA1191, KIAA2013, KIF3C, KIF5A, KISS1R, KLC1, KLF16, KLF6, KLHDC3, KLHL36, KLHL9, KMT2D, KRI1, L1CAM, LACTB2, LAMTOR1, LAMTOR5, LARP6, LASP1NB, LCA5L, LEPROTL1, LGI3, LIN7C, LMAN2, LNPEP, LONRF2, LRCH4, LRFN4, LRIF1, LRRC14, LRRC4, LRRC59, LRRTM2, LSM4, LTBP3, LY6E, LY6H, LYPLA1, LYPLA2, MAD2L1, MADD, MAF, MAF1, MAGEE1, MAGEH1, MAML2, MANEAL, MAP1B, MAP1LC3B, MAP1S, MAP2K2, MAP4, MAP6D1, MAP7D1, MAPK3, MAPK8IP1, MAPK8IP2, MARCKS, MAST3, MAZ, MBD3, MBOAT7, MCMBP, MDH2, MEA1, MED22, MEF2D, MEIS1, MESP1, METTL26, MFSD2A, MGAT3, MID1IP1, MIDEAS, MIEF2, MIEN1, MIIP, MIS18A, MLF2, MLST8, MMP24OS, MORF4L1, MORF4L2, MPLKIP, MRFAP1, MRFAP1L1, MRGBP, MRPL27, MRPL34, MRPL35, MRPL42, MRPS18B, MRPS23, MSL3, MTA1, MTCH1, MTF1, MTFR1L, MTPN, MTSS1, MUL1, MXD4, MYADM, MYCBP, MYDGF, MYH14, MYL12B, MYL6, MYOT, MZT1, NAA60, NACAD, NACC1, NAP1L3, NAP1L5, NAPB, NBL1, NCBP2, NCDN, NCKIPSD, NCOA5, NCOA7, NCS1, NDC1, NDRG4, NDUFA8, NDUFAF4, NDUFC1, NDUFS5, NDUFS7, NECTIN1, NEK7, NELFB, NEURL4, NEUROD2, NFKBIA, NGB, NGRN, NHSL1, NKAP, NKIRAS1, NLRP1, NME1, NME6, NNAT, NOC3L, NOL6, NOPCHAP1, NOTCH2, NPTX1, NPTXR, NPY1R, NR1D1, NR2C2, NR2F1, NRGN, NRXN2, NT5C3B, NT5DC2, NTSR1, NUCKS1, NUDT11, NUDT21, NUDT3, NUP58, NUTF2, OAZ1, OCRL, OGFRL1, OPRL1, OPRM1, ORAI2, ORMDL1, OSGEPL1, OST4, OSTC, OTUB1, OTUD1, OXSM, PA2G4, PABPC1, PAFAH1B2, PAFAH1B3, PANX1, PARK7, PCBP1, PCBP2, PCDH20, PCGF2, PCIF1, PCMT1, PCNA, PCNP, PCSK1N, PCYOX1, PCYT1B, PDE11A, PDGFA, PDP1, PDXP, PDZD4, PEA15, PEBP1, PEG10, PELI1, PER1, PEX19, PFDN2, PFKM, PFKP, PFN1, PGAM1, PGAM5, PGAP4, PGRMC1, PHAX, PHF1, PHF10, PHF24, PHF5A, PHLDA3, PHYHIP, PIANP, PIAS3, PIK3R2, PINK1, PIP4K2B, PIP4K2C, PIP4P1, PITPNB, PJA1, PJA2, PKIA, PKP1, PLD3, PLEKHA3, PLEKHB2, PLEKHO1, PLPPR2, PLPPR3, PM20D2, PMFBP1, PNMA1, PNMA2, PNMA6A, PNMA8A, PNMA8C, PNPLA2, PNRC1, PNRC2, POFUT2, POFUT4, POLE3, POLE4, POLR1G, POLR2A, POLR2E, POLR2I, POLR2J, POLR2K, POLR2L, POLR2M, POP7, PPDPF, PPIF, PPM1K, PPM1M, PPP1CC, PPP1R15B, PPP1R26, PPP1R8, PPP2CA, PPP2R1A, PPP4R2, PQBP1, PRDM4, PRDM8, PRDX1, PRDX5, PREB, PRELID3B, PRELP, PRIM1, PRKAR1A, PRKAR1B, PRKAR2B, PRKCSH, PRNP, PRPF8, PRR36, PRRC2B, PRRT1, PRSS23, PRXL2B, PSAP, PSD, PSMA2, PSMA4, PSMA7, PSMB3, PSMC3, PSMC5, PSMD10, PSMD11, PTGES3, PTGR1, PTK2B, PTMA, PTMS, PTPA, PTPN23, PTPRN, PUF60, PUM1, PURA, PURB, PWWP3B, PYGO2, QKI, R3HDM4, RAB11B, RAB1B, RAB2B, RAB35, RAB3A, RAB5B, RAB5C, RAB6B, RAB9A, RABEP2, RABIF, RAC1, RAC3, RACK1, RAD1, RAD21, RAD23A, RADX, RAN, RANBP1, RANBP6, RAP2A, RAP2B, RAP2C, RASD1, RBM18, RBM22, RCC2, RETREG2, RFK, RFTN2, RFX3, RGMB, RGS14, RGS2, RGS9, RHBDD2, RIGI, RIMS3, RITA1, RLIM, RMI1, RNASEH1, RNF11, RNF112, RNF139, RNF141, RNF187, RNF208, RNF220, RNF41, RNF44, RNF6, RNF7, ROBO1, RPF1, RPH3A, RPL12, RPL13, RPL15, RPL22, RPL23, RPL27, RPL27A, RPL28, RPL29, RPL30, RPL35, RPL4, RPL8, RPLP0, RPLP1, RPP21, RPS11, RPS12, RPS15, RPS16, RPS17, RPS19, RPS19BP1, RPS20, RPS21, RPS23, RPS28, RPS29, RPS3A, RPS5, RPS6KA2, RPS6KA5, RPS8, RPUSD1, RRAGA, RSL1D1, RSL24D1, RSPH14, RTL6, RTL8A, RTL8C, RTP5, RUNDC1, RUNDC3A, RUSC1, RXRB, RYBP, S100A6, SAMD1, SAMHD1, SARAF, SBDS, SBF1, SC5D, SCAF1, SCAMP3, SCAMP5, SCD, SCGN, SCOC, SDCBP2, SDR39U1, SEC62, SELENOK, SEMA6B, SEMA7A, SEPHS2, SEPTIN3, SEPTIN8, SERINC1, SERINC3, SET, SF3B6, SFT2D2, SGCB, SH3BP5L, SHISA5, SHTN1, SIGMAR1, SIRPA, SKIL, SKP1, SLA, SLBP, SLC22A17, SLC25A22, SLC25A3, SLC2A12, SLC30A1, SLC35B4, SLC35E1, SLC38A2, SLC4A8, SLC60A1, SLC6A8, SLC7A14, SLC9A6, SLITRK1, SLITRK2, SLITRK4, SLITRK5, SLU7, SMAD4, SMARCD1, SMC2, SMCR8, SMIM13, SMIM26, SMIM29, SMPDL3A, SNPH, SNRPB, SNRPC, SNRPD2, SNRPE, SNRPG, SNX12, SNX17, SOCS4, SOD1, SOD2, SORT1, SOWAHA, SOX9, SPAG1, SPATA2, SPATA31H1, SPCS1, SPCS3, SPHK2, SPOP, SPRING1, SPRN, SPRY2, SPRYD3, SRI, SRP14, SRP9, SRPRB, SRSF2, SRSF3, SRSF9, SRXN1, SSRP1, SSTR1, SSU72, ST6GALNAC6, ST8SIA3, STEAP2, STK11, STMN2, STMN4, STOML2, STRN4, STUB1, STX1A, STX1B, SUGT1, SUMO1, SUMO3, SUN2, SUPT5H, SURF6, SYF2, SYN1, SYNCRIP, SYNGR3, SYP, SYS1, SYT11, SYT4, TAF6, TAGLN3, TAOK2, TAPBP, TBCB, TBCC, TCEAL1, TCEAL2, TCEAL7, TCEAL8, TECPR1, TEF, TELO2, TFAM, TGOLN2, THAP11, THRA, THY1, TIMM29, TIMP2, TIPARP, TKT, TLCD4, TLE1, TLE5, TLN1, TLNRD1, TMA7, TMBIM6, TMC5, TMCC2, TMED7, TMED9, TMEM106B, TMEM109, TMEM115, TMEM126A, TMEM126B, TMEM130, TMEM132A, TMEM147, TMEM151A, TMEM151B, TMEM158, TMEM167B, TMEM219, TMEM237, TMEM250, TMEM271, TMEM33, TMEM47, TMEM54, TMEM59L, TMEM70, TNFRSF11A, TNFSF12, TOB1, TOB2, TOLLIP, TOMM20, TOMM22, TOMM5, TOR3A, TPPP, TPPP3, TRIM28, TRMT1, TRMT2A, TSC22D3, TSEN34, TSPAN17, TSPYL1, TSPYL4, TSPYL5, TSR2, TTC33, TTC9B, TUBB4A, TUBB4B, TUBGCP4, TUFM, TUSC1, TUSC2, TWF1, TWIST1, TXN, TXN2, TXNDC5, UBA1, UBA52, UBALD1, UBALD2, UBC, UBE2A, UBE2L6, UBE2M, UBE2N, UBE2Q1, UBE2S, UBE2T, UBL3, UBL4A, UBL5, UBQLN2, UBTF, UBXN6, UCHL1, UHMK1, UPF1, UQCRB, UQCRFS1, UQCRQ, UROD, UROS, USF2, USF3, USP11, USP19, USP21, USP22, USP27X, USP46, USP5, USP53, VAMP2, VBP1, VCP, VCPIP1, VHL, VMA21, VPS11, VPS4A, VPS72, WASF3, WBP2, WBP4, WDR1, WDR47, WDR74, WDR82, WDR83OS, XIAP, YEATS4, YIPF3, YIPF5, YOD1, YPEL3, YPEL5, YTHDF2, YWHAB, YWHAG, YWHAH, YWHAQ, YWHAZ, YY1, ZBTB14, ZBTB18, ZBTB44, ZBTB6, ZBTB7A, ZCCHC12, ZCCHC18, ZCCHC3, ZDHHC9, ZFAND5, ZFP28, ZFTA, ZFY, ZMAT2, ZMAT3, ZMYND19, ZNF24, ZNF280B, ZNF281, ZNF32, ZNF358, ZNF365, ZNF428, ZNF436, ZNF483, ZNF497, ZNF518B, ZNF546, ZNF646, ZNF689, ZNF699, ZNF706, ZNF768, ZNF770, ZNHIT1, ZNHIT3, ZPR1, ZSCAN21, ZXDB

Column: media-1.xlsx-S18_PD_DLB_Micro2_Exc_DEGs-gene
Genes (1630): AASDHPPT, ABAT, ABCB7, ABCC4, ABCF2, ABHD10, ABHD16A, ABHD17A, ABHD17C, ABI1, ABI2, ACADVL, ACBD6, ACOX1, ACSL3, ACSL6, ACTB, ACTG1, ACTR1A, ACTR1B, ACTR2, ACYP1, ADAM10, ADAM23, ADAMTS16, ADAMTS19, ADGRB2, ADORA1, ADRA1B, AGAP3, AGAP4, AGO3, AGPAT1, AGPAT4, AGPS, AJAP1, AK5, AKAP11, AKIRIN1, ALDH18A1, ALDH5A1, ALDH9A1, AMD1, AMFR, AMPH, ANGEL2, ANKH, ANKRD33B, ANKRD40, ANKRD42, ANKRD46, ANKRD50, ANKUB1, ANTKMT, AP1B1, AP1M1, AP1S2, AP2A1, AP2M1, AP3M2, AP3S1, AP5M1, APBA2, APBB1, APC, API5, APLP1, APLP2, APMAP, APP, APPL1, AREL1, ARF1, ARF3, ARFGEF2, ARFGEF3, ARHGAP1, ARHGAP5, ARHGDIA, ARHGEF17, ARHGEF9, ARL4A, ARL4C, ARL6IP1, ARL6IP4, ARL6IP5, ARL8B, ARMC1, ARMC10, ARMCX5-GPRASP2, ARPC4, ARPP19, ARSK, ASPHD2, ASPNAT, ATE1, ATF4, ATG14, ATG9A, ATL1, ATMIN, ATP11B, ATP1A1, ATP1B1, ATP2A2, ATP2B1, ATP2B4, ATP5F1B, ATP5IF1, ATP5MC1, ATP5MC3, ATP5MJ, ATP5PB, ATP6AP1, ATP6AP2, ATP6V1A, ATP6V1B2, ATP6V1C1, ATP6V1D, ATP6V1E1, ATP6V1F, ATP6V1G1, ATP6V1G2, ATP6V1H, ATP9A, ATP9B, ATXN7L3, ATXN7L3B, AVL9, AZIN1, B3GALNT1, B4GALNT1, B4GALT2, B4GALT6, B4GAT1, BAALC, BAD, BAIAP3, BASP1, BBS7, BCAP29, BCAS2, BCCIP, BCL9, BEX1, BEX2, BEX3, BEX4, BICDL1, BLCAP, BLOC1S6, BNC2, BNIP3L, BPNT2, BRD3, BRI3BP, BRINP1, BRK1, BSN, BTBD10, BTF3, BTG1, BTRC, C11orf58, C11orf87, C14orf132, C18orf32, C1orf115, C1orf216, C2CD5, C2orf76, C5orf24, C6orf136, C6orf89, C9orf78, CA13, CA3, CADM3, CADPS2, CALCRL, CALM1, CALM2, CALM3, CALY, CAMK1, CAMK1G, CAMK2D, CAMK2G, CAMK2N1, CAMKK1, CAMKV, CAMTA2, CANX, CAP1, CAPN7, CAPNS1, CAPZA2, CARS1, CBX3, CBX5, CBX6, CCAR2, CCDC148, CCDC25, CCDC32, CCDC85A, CCDC85B, CCDC92, CCK, CCND2, CCNI, CCP110, CCT2, CCT3, CD200, CD2BP2, CD46, CD47, CD81, CD99L2, CDC37L1, CDC42, CDC42SE1, CDC50A, CDH22, CDH26, CDIP1, CDK14, CDK16, CDK5R1, CDKL5, CDKN1B, CDKN2D, CDS1, CDV3, CELSR2, CEND1, CEP15, CEP170B, CEP78, CERT1, CFAP70, CFAP97, CFL1, CHCHD2, CHD9, CHGA, CHL1, CHM, CHMP2B, CHMP3, CHMP5, CHN1, CHPT1, CHRM1, CHST1, CHSY3, CHURC1, CIAO3, CINP, CIRBP, CISD1, CIZ1, CKAP5, CKB, CLCN6, CLDND1, CLIP3, CLPB, CLSTN1, CLTB, CLTC, CLU, CMAS, CMTM4, CMTR1, CNBP, CNIH1, CNIH2, CNOT4, CNOT7, CNOT9, CNRIP1, CNST, CNTFR, CNTN4, CNTN6, CNTNAP1, COA1, COCH, COG2, COG6, COIL, COPA, COPB1, COPRS, COPS6, COPS7A, COPS8, COQ10B, COQ8A, COX16, COX7A2L, COX7B, COX8A, COXFA4, CPD, CPE, CPEB1, CPLX2, CPVL, CREG2, CRIP2, CRKL, CRLF3, CRMP1, CROCC, CSDE1, CSF3R, CSK, CSNK1D, CSNK1G3, CSNK2A1, CSNK2A2, CSNK2B, CTTN, CTXN1, CUL2, CUL5, CX3CL1, CYB5B, CYB5R3, CYB5R4, CYFIP2, CYRIA, DACH2, DAGLA, DBNDD2, DBNL, DCBLD1, DCP2, DCTN1, DCUN1D5, DDAH1, DDHD1, DDHD2, DDX10, DDX23, DDX39B, DDX3X, DDX3Y, DDX6, DEAF1, DEK, DENND11, DEXI, DGCR2, DGKE, DGKQ, DHCR24, DHRS7, DHX15, DICER1, DIRAS1, DIRAS2, DKK3, DLAT, DLD, DMGDH, DMTN, DMXL2, DNAH6, DNAJA1, DNAJB14, DNAJB6, DNAJC10, DNAJC27, DNAJC6, DNHD1, DNM1, DNM1L, DPY30, DPYSL2, DRAP1, DSE, DSTN, DTWD1, DTX3, DUSP16, DUSP3, DVL1, DYNC1H1, DYNC1I1, DYNLL1, DYNLL2, DYNLRB1, DYNLT3, DZIP3, EDEM3, EDIL3, EEF1A1, EEF1A2, EEF1G, EEF2, EFHD2, EFR3A, EFR3B, EGFL7, EGLN2, EI24, EID1, EIF1, EIF1AX, EIF1B, EIF2AK2, EIF2AK4, EIF3B, EIF3M, EIF4A2, EIF4E, EIF4ENIF1, EIF4G2, EIF4H, EIF5, EIF5A, ELAVL2, ELAVL4, ELK4, ELOVL6, ELP1, EMC2, EML5, ENC1, ENO2, ENO4, EPB41L1, EPB41L4B, EPDR1, EPHA3, EPHX4, EPM2AIP1, EPN1, ERCC5, ERH, ERI2, ERLEC1, ERLIN1, ERVK3-1, ETFRF1, ETNK1, EWSR1, EXOC2, EXOC5, EXOSC6, EYS, FAIM2, FAM120AOS, FAM131B, FAM133B, FAM162A, FAM168B, FAM171A2, FAM171B, FAM177A1, FAM199X, FAM217B, FAM219B, FAM221A, FAM89B, FASN, FAT3, FAT4, FAXC, FBXL16, FBXL2, FBXL3, FBXO31, FBXO32, FBXO45, FBXW11, FDX1, FEM1B, FEZ2, FGD1, FGF13, FGFR1OP2, FHIP1A, FHIP2A, FHL1, FKBP1A, FKBP3, FKBP8, FLOT1, FLRT2, FMR1, FNDC3A, FNIP2, FOXJ3, FOXRED2, FRRS1L, FSD1, FSIP1, FUS, FXR2, FYRD1, FZD3, GABARAPL1, GABARAPL2, GABBR1, GABBR2, GABRA1, GABRA2, GABRA4, GABRA5, GABRB3, GABRD, GABRG2, GALNT11, GALNT13, GALNT7, GAPDH, GAS7, GCLM, GDE1, GDI1, GFOD1, GFPT1, GGA3, GGCX, GHITM, GIPC2, GLB1, GLE1, GLIPR1, GLO1, GLRB, GMFB, GMPS, GNAI1, GNAO1, GNAS, GNAZ, GNB1, GNB2, GNB5, GNG2, GNG3, GOLGA2, GOLGA7B, GOLM1, GOLPH3, GOLPH3L, GOSR1, GOT1, GOT2, GPD2, GPI, GPM6A, GPM6B, GPN2, GPR155, GPR162, GPR85, GRB10, GRIA3, GSK3B, GSKIP, GSTM3, GSTO2, GTF2A1, GTF2H1, GTF2H2, GTF2I, GUCY1A1, GUCY1B1, GUK1, H1-0, H2AZ1, H2AZ2, HACE1, HADHA, HBP1, HBS1L, HDGFL3, HDHD2, HECTD1, HID1, HIF1AN, HIGD1A, HIPK3, HK1, HLF, HMGCR, HMGN3, HNRNPA0, HNRNPA2B1, HNRNPA3, HNRNPD, HNRNPDL, HNRNPF, HNRNPK, HNRNPM, HNRNPR, HNRNPUL2, HOOK1, HPCAL4, HPS4, HS6ST1, HSDL1, HSP90AA1, HSP90AB1, HSPA13, HSPA4L, HSPA8, HSPH1, HTATSF1, HTR2A, HYCC2, HYOU1, ICA1L, ICE1, ID2, IDH3A, IDI1, IDS, IER3IP1, IER5, IFT20, IGFBP5, IGSF8, IKZF1, IL6ST, IL7, IMPA1, INA, INKA2, INPP4B, INPP5F, INSIG1, INTS10, INTS11, IP6K1, IPCEF1, IPO7, IPO9, IQSEC2, IRF2BP2, ISCU, ITGB8, ITM2B, IVD, JADE1, JAG1, JAK2, JKAMP, JPT1, KANSL3, KAT7, KATNAL1, KATNB1, KBTBD11, KBTBD6, KCMF1, KCNA2, KCNA4, KCNAB2, KCNC1, KCNC2, KCNJ3, KCNJ4, KCNJ9, KCNMB4, KCNQ2, KCNS1, KCTD13, KCTD2, KDM5C, KDM5D, KDM7A, KDSR, KHSRP, KIAA0513, KIAA1191, KIAA1549L, KIDINS220, KIF1A, KIF1B, KIF21A, KIF3A, KIF3C, KIF5A, KIFAP3, KLC1, KLF9, KLHDC10, KLHDC2, KLHL2, KLHL28, KMT2E, KNOP1, KPNA1, KPNA3, KPNA4, KRAS, L1CAM, LAMTOR5, LANCL1, LARP1B, LARP6, LARP7, LCA5, LDB1, LDLRAD3, LGI3, LIN7A, LINGO1, LIPA, LMBRD2, LMO3, LMO4, LMTK2, LNPEP, LNX1, LONRF2, LPGAT1, LPIN1, LPIN2, LRATD1, LRP12, LRPPRC, LRRC2, LRRC4, LRRC8C, LRRC8D, LRRFIP2, LRRIQ1, LRRTM2, LSM11, LTN1, LUC7L2, LYNX1, LYSMD2, LZTS3, MADD, MAGED1, MAGEE1, MAK, MAML3, MAP1B, MAP1LC3A, MAP1LC3B, MAP1S, MAP2K4, MAP4, MAP4K5, MAP6, MAP7D1, MAP7D2, MAPK1, MAPK3, MAPK9, MAPRE3, MAPT, MARCKS, MARF1, MAST3, MATK, MAZ, MCF2, MCFD2, MCOLN1, MCUR1, MDH1, MECP2, MED10, MED28, MEF2D, MEIS3, METTL9, MFAP3L, MFF, MFSD6, MGST1, MIA2, MICAL2, MIF, MIGA1, MIMS2, MINDY2, MLF2, MLLT11, MMD, MOAP1, MOB2, MORF4L1, MORF4L2, MPHOSPH6, MPLKIP, MRFAP1, MRFAP1L1, MROH7, MRPL19, MRPL32, MRPL4, MRPL57, MRPS21, MRPS27, MSH6, MSL1, MSL3, MSMO1, MSS51, MTA1, MTCH1, MTFR1, MTMR9, MTPN, MTURN, MX1, MXI1, MYCBP2, MYL12B, MZF1, NAA20, NAA30, NAA38, NAA40, NAA60, NABP2, NACC1, NAGPA, NAP1L1, NAP1L2, NAP1L3, NAP1L5, NAPB, NAPG, NARS1, NBPF12, NCDN, NCK2, NCKAP1, NCOA4, NCOA7, NCOR1, NCS1, NDFIP1, NDFIP2, NDRG4, NDUFA1, NDUFA10, NDUFA12, NDUFA13, NDUFB5, NDUFB7, NDUFC1, NDUFC2, NDUFS1, NDUFS5, NECAB1, NECAB2, NEDD8, NEFL, NELFCD, NETO1, NFE2L1, NFIB, NGEF, NGRN, NIPAL3, NLGN4X, NLGN4Y, NLN, NME3, NME4, NNAT, NNT, NOC2L, NOVA1, NPTN, NPTX1, NPTXR, NPY1R, NR1D1, NR1D2, NR2C2, NR2F1, NRBP1, NRG2, NRGN, NRN1, NSF, NSG1, NSG2, NTRK3, NUAK1, NUB1, NUBP1, NUDT21, NUDT3, NUDT4, NUP205, NUP42, NWD2, OAT, OAZ1, OBSL1, OCIAD1, OGA, OGFOD1, OLFM1, OMG, OPA1, OPRM1, ORAI2, ORC4, OTUB1, P2RY12, P2RY14, P4HTM, PACSIN1, PAFAH1B1, PAFAH1B2, PAIP1, PAK1, PAK3, PALMD, PANK3, PARK7, PARP1, PARVA, PCBP1, PCBP2, PCDH19, PCMT1, PCMTD1, PCNP, PCNX4, PCSK1N, PDAP1, PDCD2, PDCD4, PDCD6IP, PDE1A, PDE2A, PDE5A, PDHA1, PDIA5, PDP1, PDP2, PDZD8, PEA15, PEBP1, PEG10, PEX3, PFDN1, PFDN4, PFKM, PGAM1, PGAP4, PGK1, PGM2L1, PGRMC1, PGRMC2, PHAF1, PHAX, PHF11, PHF20L1, PHF24, PHYHIPL, PIANP, PIAS1, PIGK, PIGT, PIK3C3, PIK3R1, PIN1, PINK1, PIP4K2B, PIP4P1, PIP5K1C, PITHD1, PITPNA, PITPNB, PIWIL4, PJA1, PJA2, PKIA, PKM, PLA2G12A, PLAGL1, PLD3, PLEKHA1, PLEKHA2, PLEKHA3, PLEKHA8, PLK2, PLPP5, PMS1, PNMA1, PNMA2, PNMA8A, PNMA8C, PNRC1, POC5, POGK, POLD3, POLQ, POLR2A, POLR2H, POLR3E, POLR3G, POMP, POT1, POU6F1, PPARGC1A, PPDPF, PPFIA4, PPHLN1, PPIA, PPIL4, PPM1K, PPME1, PPP1R9B, PPP2CB, PPP3CC, PPP3R1, PPP4R2, PPP6R1, PRDX1, PREPL, PRIM2, PRKACA, PRKACB, PRKAR1A, PRKAR1B, PRKD2, PRMT2, PRNP, PRPF19, PRPF8, PRR3, PRRC2A, PRRC2B, PRRC2C, PRRT1, PRRT2, PSAP, PSD, PSD3, PSIP1, PSMB1, PSMB2, PSMD1, PSMD12, PTGR3, PTMA, PTMS, PTPN2, PTPN5, PTPRN, PTRH2, PUM1, PURA, PURB, PURG, PWWP3B, QDPR, RAB11A, RAB11B, RAB11FIP4, RAB14, RAB15, RAB1A, RAB21, RAB26, RAB2A, RAB39B, RAB3A, RAB3C, RAB3GAP1, RAB6B, RABGAP1L, RABIF, RAC1, RACK1, RAD21, RAD23A, RAD23B, RAF1, RALA, RALBP1, RAN, RANBP9, RANGAP1, RAP1GAP, RAPGEF5, RAPH1, RASA2, RASD1, RASL10A, RASSF8, RBBP5, RBBP7, RBCK1, RBM17, RBM27, RBM39, RBM48, RBM4B, RC3H2, RCAN2, RCC2, RCHY1, RCN2, RCOR3, RDH11, REPS1, REPS2, RETREG2, REXO4, RFK, RGMA, RGS17, RGS4, RGS7BP, RHBDL1, RHBDL2, RHEB, RHOT2, RICTOR, RIGI, RIPOR1, RLIM, RMND5A, RNASEH1, RNASEK, RNF11, RNF111, RNF14, RNF149, RNF175, RNF187, RNF2, RNF208, RNF34, RNF41, RNF44, RO60, RPAP3, RPGRIP1L, RPL10, RPL14, RPL15, RPL18, RPL26, RPL29, RPL3, RPL32, RPL34, RPL35, RPL4, RPL7, RPL7L1, RPLP2, RPP38, RPRD1A, RPS15, RPS2, RPS23, RPS28, RPS29, RPS3, RPS4X, RPS7, RPS9, RRAGD, RRM2B, RSBN1, RTL8C, RTN1, RTN3, RTN4, RTN4R, RUFY3, RUNDC3A, RUNX1T1, RUSC1, RXFP1, SAP18, SAR1A, SAR1B, SARAF, SAT2, SBDS, SBNO1, SCAF8, SCAMP1, SCARB2, SCG3, SCG5, SCLT1, SCN1B, SCN2A, SCN2B, SCN3A, SCN4B, SCN8A, SCN9A, SCOC, SCRN1, SDHA, SEC14L2, SEC16A, SEC62, SELENOF, SELENOI, SELENOM, SELENOT, SEM1, SEMA3C, SEMA4F, SEMA6B, SEMA6D, SEPTIN11, SEPTIN3, SEPTIN7, SERBP1, SERINC1, SERINC3, SERP1, SERPINB6, SERPINI1, SESN1, SETD4, SF3B1, SGCB, SGCE, SGPP1, SGTB, SH3GL2, SH3GLB1, SH3GLB2, SH3YL1, SHISA5, SHISA7, SHOC2, SIAE, SIPA1L1, SKIC8, SKIL, SKP1, SLAIN2, SLC12A5, SLC16A7, SLC17A6, SLC17A7, SLC1A1, SLC20A1, SLC22A17, SLC22A24, SLC23A2, SLC25A11, SLC25A22, SLC25A23, SLC25A4, SLC25A43, SLC25A46, SLC2A3, SLC30A3, SLC35A5, SLC35D1, SLC38A1, SLC38A2, SLC38A9, SLC39A10, SLC45A1, SLC4A8, SLC60A1, SLC60A2, SLC6A7, SLC75A1, SLC7A14, SLC9A6, SLC9A7, SLIT2, SLITRK1, SLITRK4, SMAD4, SMARCA2, SMARCAD1, SMARCE1, SMCO4, SMIM10L2A, SMIM13, SMIM14, SMIM29, SMIM43, SMIM8, SMPD4, SNAP25, SNAPC3, SNCA, SNRK, SNRNP200, SNTB2, SNU13, SNX10, SNX13, SNX19, SNX25, SNX3, SNX9, SOD1, SOD2, SORCS3, SORT1, SOWAHA, SP4, SPAG16, SPATA2, SPCS2, SPCS3, SPHK2, SPIN1, SPIN3, SPINT2, SPOCK2, SPRYD3, SPRYD7, SPSB3, SPTBN1, SPTLC2, SQLE, SRD5A1, SREBF2, SRI, SRP14, SRP19, SRP9, SRSF1, SRSF2, SRSF3, SRSF5, SS18, SSB, SSR1, SSTR2, SSX2IP, ST6GALNAC3, ST6GALNAC6, ST8SIA3, STARD4, STAT1, STEAP2, STIM1, STK32C, STMN1, STMN2, STMN3, STOX2, STRAP, STRIP2, STRN, STUB1, STX17, STXBP1, STYX, SUB1, SUDS3, SULT4A1, SUMO3, SURF4, SUSD4, SV2A, SV2B, SVIP, SYF2, SYN2, SYNC, SYNGAP1, SYNGR1, SYNGR3, SYNJ1, SYNPO, SYT11, SYT13, SYT4, SYT7, TAF13, TAF7, TAGLN3, TAOK2, TAPT1, TATDN3, TAX1BP1, TBC1D20, TBC1D24, TBC1D31, TBC1D32, TBCA, TBPL1, TBXAS1, TCAIM, TCEA2, TCEAL6, TCP1, TDG, TERF2IP, TESK1, THAP12, THOC3, THOC7, THRA, THY1, TIMP3, TLCD4, TLE5, TM2D3, TM6SF1, TM9SF2, TM9SF3, TMA7, TMBIM6, TMCC1, TMED7, TMEM106B, TMEM117, TMEM126B, TMEM132A, TMEM164, TMEM167A, TMEM167B, TMEM170B, TMEM185A, TMEM219, TMEM259, TMEM260, TMEM263, TMEM33, TMEM47, TMEM59, TMEM59L, TMEM63B, TMEM67, TMEM8B, TMOD2, TMPO, TMSB10, TMSB4X, TMX2, TMX4, TNFRSF25, TNFSF13B, TNPO3, TOGARAM1, TOLLIP, TOMM20, TOMM70, TOX3, TP53BP1, TPD52, TPD52L1, TPGS2, TPI1, TPM1, TPM3, TPPP, TPRG1L, TRAK2, TRAPPC2, TRAPPC8, TRIM23, TRIM36, TRIM44, TRMT112, TRO, TSC22D1, TSC22D3, TSEN15, TSG101, TSLIG3B, TSNAX, TSPAN3, TSPAN7, TSPOAP1, TSPYL4, TSPYL5, TSTD2, TTC13, TTC19, TTC7A, TTC8, TTL, TUBA1B, TUBB, TUBB2A, TUBB3, TUBB4B, TUG1, TXK, TXNL1, TXNRD1, TYW2, U2AF2, U2SURP, UBA1, UBA3, UBA5, UBA52, UBB, UBC, UBE2D1, UBE2J1, UBE2K, UBE2N, UBE2W, UBE3A, UBL3, UBL5, UBQLN1, UBQLN2, UBQLN4, UBR7, UBXN6, UCHL1, UFM1, UHMK1, UNC13C, UQCC2, UQCC6, UQCR10, UQCRC2, UQCRH, USP11, USP14, USP22, USP5, USP9Y, UTY, UVRAG, VAMP2, VAMP4, VAV3, VBP1, VCF1, VDAC1, VDAC2, VHL, VPS26A, VPS35, VPS41, VPS4A, VPS4B, VRK1, VSNL1, WASF1, WASF3, WASHC2A, WASHC4, WASL, WBP2, WDFY4, WDR12, WDR13, WDR17, WDR36, WDR37, WDR44, WFS1, WIPF2, WIPI2, WSB2, WTAP, XPO1, XRCC5, YIPF5, YPEL3, YPEL4, YPEL5, YTHDC2, YWHAB, YWHAE, YWHAG, YWHAH, YWHAQ, YWHAZ, YY1, ZBTB18, ZBTB38, ZBTB4, ZBTB44, ZC2HC1A, ZC3H18, ZDHHC13, ZDHHC14, ZDHHC17, ZDHHC21, ZFAND2B, ZFAND6, ZFP91, ZFR, ZFYVE27, ZHX3, ZMIZ2, ZMYM2, ZNF189, ZNF207, ZNF251, ZNF268, ZNF273, ZNF280B, ZNF302, ZNF33A, ZNF33B, ZNF365, ZNF429, ZNF451, ZNF483, ZNF518A, ZNF518B, ZNF519, ZNF529, ZNF567, ZNF697, ZNF701, ZNF706, ZNG1E, ZRANB2, ZSCAN18

Column: media-1.xlsx-S21_AD_PD_Astro2_DEGs-gene
Genes (674): AAK1, ABCC5, ABCC9, ABHD2, ABHD3, ABLIM1, ABR, ACO1, ACSBG1, ACSS1, ACSS3, ADAM23, ADAMTS17, ADCY9, ADGRB1, ADGRB3, ADGRG1, ADGRL1, ADGRL3, AGAP3, AHCYL2, AHDC1, ALCAM, ALDH1A1, ALDH1L1, ANK2, ANKDD1A, ANO5, APBA1, APBA2, APC2, APCDD1, ARB2A, ARHGAP24, ARHGAP26, ARHGAP31, ARHGAP32, ARHGAP35, ARHGEF10L, ARHGEF4, ARID1A, ARL17B, ARMH4, ASAP1, ASAP2, ASH1L, ASPH, ASRGL1, ASTN2, ATG7, ATN1, ATP13A4, ATP13A5, ATP1A2, ATP2A2, ATP2B1, ATP2B2, ATP2B4, ATP2C1, ATP6V0A1, ATP9B, ATRNL1, ATXN2, ATXN7L1, AUTS2, AVL9, B3GAT1, BAALC, BABAM2, BAZ2B, BCAS3, BCKDHB, BCL2, BDH1, BMERB1, BMP7, BRINP1, BRINP2, BRINP3, C10orf90, C1orf21, C2orf72, CAB39, CABLES1, CACNA1B, CACNA1C, CACNB2, CADM1, CADM2, CADPS, CALN1, CAMK2A, CAMK2B, CAMK2G, CAMTA1, CAPZB, CARMIL1, CATSPER2, CCND3, CCNH, CCSER1, CD81, CDC42EP4, CDH10, CDH20, CDH4, CDHR3, CELF2, CERS4, CHD9, CHLSN, CHM, CHST11, CLASP1, CLASP2, CLEC16A, CMIP, CNP, CNTN1, CNTNAP2, CNTNAP5, COL5A3, CORO2B, CPEB3, CPEB4, CRADD, CRB1, CRY2, CS, CSGALNACT1, CSMD1, CSNK2A1, CTDSPL, CTIF, CTNNA2, CTNNBIP1, CTNND2, CTXND1, CUEDC1, CUX1, CYFIP2, DAAM2, DAB1, DDAH1, DENND1A, DGKG, DGKZ, DHFR, DHTKD1, DIP2C, DKK3, DLG2, DLGAP1, DLGAP4, DNM3, DNMT3A, DOCK1, DOCK4, DOK5, DPF3, DPP7, DSCAM, DTNB, ECE1, ECHDC2, EEF1D, EEF2K, EFEMP1, EFHD1, EFNA5, EFR3A, EFR3B, EGFR, EIF3A, EIF3E, EIF4G3, ELMO1, ELMOD3, EMID1, EML6, EPC1, EPHA6, EPHB1, EPHX1, EPN2, EPS15L1, ERBB4, ERC2, ESRRG, EVL, EYA1, EYA2, EZH1, F3, FAF1, FAM110B, FAM120B, FAM135B, FAM168A, FAM171A1, FAM193A, FAM222B, FARP1, FARS2, FBXL17, FBXL7, FGD4, FGD6, FGF14, FGFR1, FGFR2, FKBP5, FLRT2, FLYWCH1, FMNL2, FNBP4, FOS, FOXK2, FOXN3, FOXP1, FRMD4A, FRS2, FYN, GAB1, GABBR1, GABRA2, GABRB1, GABRB3, GALNT18, GALNT2, GATAD1, GATAD2B, GFAP, GLCCI1, GLI2, GLI3, GLIS3, GMPR, GNAO1, GNAQ, GNG7, GPAM, GPC5, GPHN, GPM6A, GPM6B, GRAMD1B, GRAMD4, GRIA2, GRID1, GRID2, GRIN1, GRIN2C, GRK3, GRM3, GSE1, GSN, GTF2IRD1, GYS1, HDAC7, HECTD4, HEPACAM, HIF3A, HIPK2, HK1, HMGB1, HOPX, HP1BP3, HPSE2, HRH1, HS2ST1, HS3ST5, HS6ST3, HSCB, HSPA12A, HTT, IFT140, IGDCC3, IGFBP7, IL17D, IQCJ-SCHIP1, IRAG1, IREB2, IRS2, ITGA7, ITGB5, ITPK1, ITPKB, ITPR2, ITSN1, JAK1, JAZF1, JMJD1C, KALRN, KANK1, KAT2B, KAT6B, KCND3, KCNIP1, KCNIP4, KCNN3, KCNQ3, KIAA0930, KIAA1671, KIAA1755, KIF13A, KLF12, KLF15, KLHL24, KMT5A, KY, LARGE1, LCNL1, LDLRAD3, LGI1, LGI4, LHX2, LMF1, LONP2, LPIN1, LPP, LRFN2, LRFN5, LRIG1, LRP1B, LRP8, LRRC37B, LRRC4B, LRRC4C, LRRN1, LRRTM4, LRSAM1, LSAMP, LYVE1, MACROD2, MACROH2A1, MAML2, MAP3K5, MAPK4, MAPT, MAST4, MBD5, MBNL2, MDGA2, MED12L, MEF2C, MEGF10, MEIS2, MERTK, METRN, MGAT5B, MGLL, MICALL2, MID1, MKNK2, MMD2, MOXD1, MPHOSPH8, MPRIP, MROH1, MROH7, MYO10, MYO9B, N4BP2L1, NALF1, NAV2, NAV3, NCAM2, NCAN, NCK2, NCKAP5, NCOA2, NDRG2, NDRG3, NEDD4L, NEK6, NEO1, NFAT5, NFIB, NFIX, NHSL1, NINL, NIPSNAP2, NISCH, NKAIN3, NOL4, NPAS2, NPDC1, NPL, NR3C2, NRG3, NRXN1, NSMAF, NTM, NTRK2, NTRK3, NWD1, OAF, OLFM2, OPCML, OSBPL6, OTUD7A, OXR1, PACS1, PACS2, PADI2, PAFAH1B1, PALM, PAPLN, PARD3, PCCA, PCDH7, PCDH9, PCNX2, PCSK5, PDE1A, PDE3B, PDE4B, PDE4D, PDE4DIP, PDE7B, PDE9A, PDGFC, PDXK, PDZD2, PDZRN3, PER3, PFKL, PFKP, PHACTR1, PHACTR3, PHF21B, PHYHD1, PHYKPL, PI4KA, PID1, PIK3R1, PIR, PITPNA, PITPNC1, PITPNM2, PKD1, PLCB1, PLCE1, PLCG1, PLCG2, PLEKHA5, PLEKHG1, PLIN5, PLXNA2, POFUT3, POU2F1, POU6F2, PPARA, PPP1R1B, PPP2R2B, PPP2R2C, PPP2R5C, PPP6R2, PRDM16, PREX1, PREX2, PRH1, PRKCA, PRKD1, PRKG1, PRKN, PRKRIP1, PRR14L, PRR5, PRRC2C, PSAT1, PSD2, PSD3, PSPC1, PTCHD1, PTGDS, PTK2, PTN, PTPN13, PTPRD, PTPRG, PTPRJ, PTPRS, R3HDM1, R3HDM2, RAB11FIP4, RAB31, RABGEF1, RALGAPA2, RALYL, RAMP1, RANBP3L, RAP1GAP2, RAPGEF3, RASSF8, RBFOX1, RBMS3, RERG, RFTN2, RGL1, RGMA, RGS20, RGS7, RHBDD1, RHEB, RHOBTB3, RHOJ, RHOT1, RILPL1, RIMS1, RIN2, RNF130, RNF150, ROR1, RORA, RORB, RPS6KA2, RSRP1, RUSC2, RXRA, RYR3, SAMD12, SAMD4A, SASH1, SCARA3, SCARB1, SCD5, SCGB2B2, SDC2, SDC4, SEL1L3, SEM1, SEMA4B, SEPTIN11, SERPINE2, SFMBT2, SFXN5, SGCD, SGCZ, SGIP1, SGK3, SH3RF3, SHROOM2, SHROOM3, SIPA1L3, SIRPA, SLC13A3, SLC1A2, SLC1A3, SLC24A2, SLC24A3, SLC25A29, SLC25A48, SLC27A1, SLC35F1, SLC35G2, SLC38A1, SLC48A1, SLC4A4, SLC6A1, SLC6A11, SLK, SMAD3, SMARCA2, SMARCA4, SORCS2, SOX5, SPAG1, SPECC1, SPECC1L, SPEN, SPOCK1, SPON1, SPPL2B, SPRED1, SPRED2, SPTBN4, SREBF2, SRGAP1, SRGAP3, SSH2, ST3GAL1, ST7L, STARD13, STARD3, STAU2, STT3B, STX18, STX8, STXBP6, SUFU, SUGCT, SUGP2, SWI5, SYT17, SYTL4, TAFA5, TANK, TAOK3, TAPT1, TBC1D22A, TCF20, TCF4, TCF7L2, TEF, TENM2, TENM4, TFCP2, TGFB2, TGFBR3, THRB, TIMP3, TMEM117, TMEM120B, TMEM178B, TMEM184B, TMTC2, TMX2, TNIK, TNRC6A, TOM1L2, TOX, TPCN1, TRAF3, TRAPPC9, TRIM9, TRIO, TRPM3, TRPS1, TRPV1, TSC22D4, TSPAN7, TTYH1, TTYH2, TTYH3, UBC, UBE2D2, UBE2G2, UBR1, UGP2, UNC5D, UNC79, URGCP, UST, VAV3, WDR49, WDR7, WWOX, XPO1, XPO7, XYLT1, ZBTB16, ZBTB20, ZBTB7C, ZEB2, ZER1, ZFHX3, ZFHX4, ZFYVE21, ZFYVE28, ZHX2, ZHX3, ZMIZ1, ZNF254, ZNF280D, ZNF33A, ZNF423, ZNF521, ZNF544, ZNF804B, ZNF827, ZSWIM5, ZXDC
